Gene lists read by software from the paper's tables and supplementary files (Rummagene). Names were converted to human gene symbols, whatever the organism studied; row order is not kept.

Genes (20): LYSMD4, GPC4, SESN1, FOXP1, CDKN1A, LPAR1, CCDC141, SHISA3, HPGD, ADAMTS17, TNFRSF10C, PHLDA3, SELENOP, FGF1, TFAP2C, BMP7, MAP2, EMX1, PDGFB, PMAIP1
Column: 13287_2019_1319_MOESM4_ESM.docx-2-GeneNames
Caption: Of the four hiPSC lines initially used in the preliminary experiments (Additional file **4**)  Table S1. List of hiPSC lines used. Table S2. Number of identified genes in each sample, related to results section regarding RNA sequencing. Table S3. The 20 most significantly differentially expressed genes at 24 h of hiPSC culture with or without insulin, related to results section regarding RNA sequencing. The list is ordered by adjusted p values. Average read counts of samples with no insulin treatment are shown in the “baseMean” column. Fold change is the log2 fold change of normalized read count per gene between groups. Followed are the lfcSE (log fold change Standard Error) and stat (Wald statistics). Also listed are p values and adjusted p values corrected for multiple testing using the Benjamini-Hochberg False Discovery Rate (FDR) approach. Table S4. The 20 most significantly differentially expressed genes at 72 h of hiPSC culture with or without insulin, related to results section regarding RNA sequencing. The list is ordered by adjusted p values. Average read counts of samples with no insulin treatment are shown in the “baseMean” column. Fold change is the log2 fold change of normalized read count per gene between groups. Followed are the lfcSE (log fold change Standard Error) and stat (Wald statistics). Also listed are p values and adjusted p values corrected for multiple testing using the Benjamini-Hochberg False Discovery Rate (FDR) approach. Table S5. The top 100 significant GO (biological process) terms associated with differentially expressed transcripts after 72 h of hiPSC culture with or without insulin, related to results sections regarding RNA sequencing. Table S6. Differentially expressed genes from culture of hiPSCs with or without insulin that have been identified as a part of KEGG signaling pathways regulating pluripotency of stem cells (human). Table S7. Differentially expressed genes from culture of hiPSCs with or without insulin that have been identified as a part of KEGG insulin signaling pathway (human). (DOCX 74 kb)

Genes (19): CHST8, RGS5, TFAP2C, LHFPL6, ISLR2, BMP7, TM4SF18, AHCYL2, TEK, FGF1, HCK, CDKN1A, LYSMD4, MAP2, GALNT11, EML2, VIL1, PHYH, SERPINB4
Column: 13287_2019_1319_MOESM4_ESM.docx-3-GeneNames

Genes (34): INHBC, HNF1A, LHX5, STAT3, AXIN1, ONECUT1, MAPK13, ESRRB, KLF4, WNT2B, LIF, FZD2, TCF3, RIF1, APC2, BMP4, ACVR1C, SMARCAD1, MYC, SMAD9, DVL3, INHBA, ACVR1B, LEFTY2, ACVR1, WNT16, PCGF3, HESX1, MAPK11, FZD7, PCGF1, APC, ID3, JAK3
Column: 13287_2019_1319_MOESM4_ESM.docx-5-Gene_Symbol

Genes (45): PPP1R3B, CRK, RAPGEF1, ELK1, IRS1, CALM1, EXOC7, LIPE, FASN, MAPK8, PPP1R3E, SORBS1, PRKAG1, PPP1CC, PPP1CB, HKDC1, PHKA1, PRKACB, RHEB, INPPL1, IRS2, PRKAG2, SOCS1, EIF4E, PRKAB2, PYGB, SHC1, PIK3R2, PRKAB1, TRIP10, PRKAR1A, PIK3CD, AKT1, PIK3CA, MAPK10, MKNK1, INSR, SOCS2, GCK, SOCS3, FBP1, AKT2, SHC3, FLOT2, IRS4
Column: 13287_2019_1319_MOESM4_ESM.docx-6-Gene_Symbol

Paper: PMC6664730
